Paper: PMC10867813
Source: Rummagene, which extracts columns of genes from supplementary tables. Genes are given as human symbols even where the study used another organism, and not in the table's order.

Column: v1.xml-Table_1-Peak_label
Genes (21): RPE65, CA4, OFD1, EYS, SEMA4A, SNRNP200, MERTK, ABCA4, CERKL, PRPF3, PRPF31, RP1, FAM161A, NR2E3, CLCC1, FSCN2, RHO, PRCD, IMPDH1, NRL, TOPORS

Column: v1.xml-Table_1-Peak_label_1
Genes (24): PDE6A, TTC8, CDHR1, DHDDS, IMPG2, BEST1, PRPF6, CNGA1, DCUN1D1, MAK, RDH12, IDH3B, CLRN1, CFAP418, GUCA1B, PCARE, SAG, PDE6B, CNGB1, USH2A, ARL6, PDE6G, RGR, PROM1
